Paper: PMC10724910
Source: Rummagene, which extracts columns of genes from supplementary tables. Genes are given as human symbols even where the study used another organism, and not in the table's order.

Column: 40463_2023_Article_680.nxml--Characteristic
Caption: were included in the TMPRSS3 group. In 33 ears, cochlear implantation was performed (Tables **1**)  Patient characteristicsGender, % femaleAge at implantation (mean ± SD)Duration of hearing loss prior to implantation (mean ± SD)Learning difficultiesEVA on CT or MRIAffected geneACTBACTG1ADGRV1CEP95CLRN1COCHGJB2GJB6LARS2MITFMITOMYO15AMYO7APOU4F3PRPS1PTPN11SLC26A4SOX10TMPRSS3TPRNTUBB4BUSH2AWFS1CI sideLeftRightBilateral (simultaneously)Hearing aid in ear to be implantedSurgical techniqueCochleostomyRound windowExtended round windowNot reported
Genes (22): ACTB ACTG1 ADGRV1 CEP95 CLRN1 COCH GJB2 GJB6 LARS2 MITF MYO15A MYO7A POU4F3 PRPS1 PTPN11 SLC26A4 SOX10 TMPRSS3 TPRN TUBB4B USH2A WFS1
